Gene lists read by software from the paper's tables and supplementary files (Rummagene). Names were converted to human gene symbols, whatever the organism studied; row order is not kept.

Genes (10): SRD5A1, NOP14, ETF1, TIGD1, LRRC8A, MAPKAPK3, GLMN, DSN1, ERI1, PLA2G15
Column: AMS-21-2-167397.nxml-Table_I-Gene

Paper: PMC12087331
